Gene lists read by software from the paper's tables and supplementary files (Rummagene). Names were converted to human gene symbols, whatever the organism studied; row order is not kept.

Genes (144): ADH1B, ADH1C, ADH7, AGXT, AKT1, AKT2, ALPP, ANG, ANXA5, AR, ASS1, B2M, BCHE, BMP2, BMP7, BMPR1A, BRAF, CA2, CASP1, CASP7, CASP8, CBR3, CBS, CD1A, CD44, CETP, CFTR, CKB, CMA1, COMT, CRAT, CSF2RB, CSK, CTSB, CTSD, CTSG, DAPK1, DPP4, EGFR, ELANE, ESR1, ESR2, ESRRA, F10, F2, F3, F7, F9, FGFR1, FGFR2, G6PD, GAPDH, GBA1, GC, GM2A, GSK3B, GSR, GSTM1, GSTP1, GSTT1, HDAC4, HGF, HMGCR, HMOX1, HRAS, HSD17B1, HSD17B4, HSP90AA1, IGF1R, IGFBP1, IL10, IL1R1, IL4, INS, INSR, ITGA1, JAK2, KCNAB2, LCK, LDHB, LGALS3, MAPK1, MAPK10, MAPK14, MAPK8, MDH2, MIF, MME, MMP1, MMP3, MMP8, MTAP, NCOA1, NCOA2, NHERF1, NNMT, NOG, NOS2, NQO1, NR1H2, NR1H4, NR1I2, NR3C1, NR3C2, NR5A1, NTRK1, NTRK2, OTC, PARP1, PDE4A, PDE4D, PGR, PKLR, PLAU, PLG, PNPO, PON1, POR, PPARA, PPARD, PPARG, PPIB, PRDX2, PRKACA, PROCR, QDPR, RBP4, REN, RXRA, SEC14L2, SHBG, SOD1, SRC, STS, SULT2A1, THRA, THRB, TNF, TPI1, TRAF2, TTPA, TTR, TYMP, VDR
Column: ECAM2019-7342635.nxml--Gene_target; ECAM2019-7342635.nxml--Gene_name
Caption: targets for treating fracture from the main active ingredients of DR is presented in **Table 6**  The protein class corresponding to potential targets for treating fracture from main active ingredients of Drynariae RhizomaADH1BADH1CADH7AGXTAKT1AKT2ALPPANGANXA5ARASS1B2MBCHEBMP2BMP7BMPR1ABRAFCA2CASP1CASP7CASP8CBR3CBSCD1ACD44CETPCFTRCKBCMA1COMTCRATCSF2RBCSKCTSBCTSDCTSGDAPK1DPP4EGFRELANEESR1ESR2ESRRAF10F2F3F7F9FGFR1FGFR2G6PDGAPDHGBAGCGM2AGSK3BGSRGSTM1GSTP1GSTT1HDAC4HGFHMGCRHMOX1HRASHSD17B1HSD17B4HSP90AA1IGF1RIGFBP1IL10IL1R1IL4INSINSRITGA1JAK2KCNAB2LCKLDHBLGALS3MAPK1MAPK10MAPK14MAPK8MDH2MIFMMEMMP1MMP3MMP8MTAPNCOA1NCOA2NNMTNOGNOS2NQO1NR1H2NR1H4NR1I2NR3C1NR3C2NR5A1NTRK1NTRK2OTCPARP1PDE4APDE4DPGRPKLRPLAUPLGPNPOPON1PORPPARAPPARDPPARGPPIBPRDX2PRKACAPROCRQDPRRBP4RENRXRASEC14L2SHBGSLC9A3R1SOD1SRCSTSSULT2A1THRATHRBTNFTPI1TRAF2TTPATTRTYMPVDR

Genes (5): HRAS, MAPK1, NCOA1, RXRA, SRC
Column: ECAM2019-7342635.nxml--Protein_target_name

Paper: PMC6855049
